Paper: PMC12906176
Gene lists read by software from the paper's tables and supplementary files (Rummagene). Names were converted to human gene symbols, whatever the organism studied; row order is not kept.

Column: main.nxml-Table_1-Purpose
Genes (5): MYOG PPARG FBXO32 MYOD1 MEF2D
